Gene lists read by software from the paper's tables and supplementary files (Rummagene). Names were converted to human gene symbols, whatever the organism studied; row order is not kept.

Genes (10): NCAM1 CD38 PDCD1LG2 CD8A PTPRC CD19 PDCD1 CD4 CD34 CD274
Column: AJH-97-390-s001.docx-1-CD
Caption: Helsinki. The study was approved by local ethics committees. Patients´ characteristics are shown in **Table S1**  Appendix S1 Supporting Information  Click here for additional data file

Paper: PMC9306481
